Paper: PMC9505265
Source: Rummagene, which extracts columns of genes from supplementary tables. Genes are given as human symbols even where the study used another organism, and not in the table's order.

Column: ijms-23-10871.nxml--Gene_Names
Caption: versus basophils (Table 1). The enrichment over PBMCs was confirmed at the protein level (**Table 4**)  Protein abundance of selected proteins in the proteomics study by Dyring-Andersen et al., 2022 [79]. In this study, a spatially resolved quantitative proteome atlas of the different layers and cell types of healthy human skin was created, yielding almost 11,000 proteins, using tissue sections, flow cytometry, and mass spectrophotometry. Protein abundance was represented as log2 LFQ (untargeted label-free quantitation) score. Higher LFQ values indicate higher expression of the mentioned protein in the indicated samples. MCs are highlighted by bold printDRD2MAOAMAOBSLC18A2SLC6A3MLPHRAB27BRAB37CALB2L1CAMNTMLMO4PBX1MEIS2EHMT2CMA1MRGPRX2
Genes (17): EHMT2, RAB37, DRD2, RAB27B, L1CAM, SLC6A3, MAOB, LMO4, MRGPRX2, MAOA, CALB2, CMA1, PBX1, NTM, MEIS2, MLPH, SLC18A2
